Paper: PMC8891017
Gene lists read by software from the paper's tables and supplementary files (Rummagene). Names were converted to human gene symbols, whatever the organism studied; row order is not kept.

Column: 41586_2022_Article_4394.nxml--Gene
Caption: gain in power from enriched alleles was present across a range of rare MAFs (0.0**1**)  Genes with sentinel variants enriched more than fourfold in either UKB or FG datasetsCHEK2DBHPITX2SLC24A5CFHR5ANKHALDH16A1LRRK1CFIFLGSOS2XPACDC25AF10TNXBSLC39A8CLPTM1ELL2CASP7BRCA1SCN5ACACNA1DWNT10A
Genes (23): ALDH16A1, ANKH, BRCA1, CACNA1D, CASP7, CDC25A, CFHR5, CFI, CHEK2, CLPTM1, DBH, ELL2, F10, FLG, LRRK1, PITX2, SCN5A, SLC24A5, SLC39A8, SOS2, TNXB, WNT10A, XPA

Column: 41586_2022_4394_MOESM4_ESM.xlsx-ST3_-_CWAS_associations-Unnamed_9; 41586_2022_4394_MOESM4_ESM.xlsx-ST6_-_MAF_enrichment-Unnamed_4
Caption: overview of the study design and basic demographics are provided in Extended Data Fig. **1**  Supplementary Tables 1–14 – see Supplementary Information document for full table descriptions
Genes (473): AAGAB, ABCA6, ABCC6, ABCG2, ABCG5, ABCG8, ABHD12B, ACP2, ADAM15, ADAM30, ADAMTS16, ADAMTS7, ADAMTS8, ADCY3, ADCY7, ADH1B, AGAP5, AGT, AKAP6, ALDH16A1, ALDH1A2, ALOX15, ALPL, ANAPC4, ANGPTL4, ANKDD1B, ANKH, ANKRD31, ANPEP, ANXA11, ANXA13, ANXA9, APOA5, APOB, APOBR, APOE, ARAP1, ARHGEF12, ARHGEF26, ARMS2, ASB16, ATM, ATP13A2, ATP8B1, BAG3, BCAM, BDNF, BLTP3A, BMP3, BMP4, BPIFB2, BRCA1, BRD8, BSN, BTN2A1, BTN2A2, BTN3A2, BTNL2, C1orf167, C3, C6orf15, CACNA1D, CALD1, CAND2, CARD9, CARF, CASP7, CASQ2, CASR, CAV2, CCDC170, CCDC181, CCDC186, CCDC66, CCDC88B, CCHCR1, CCNI2, CD109, CDC25A, CDCA2, CDKN1A, CDKN1B, CELSR2, CEP128, CERS5, CFB, CFH, CFHR5, CFI, CGREF1, CHEK2, CHRNA5, CHRNB1, CHST3, CIMAP1A, CLDN7, CLPTM1, CLPTM1L, COA8, COBLL1, COG6, COL11A1, COL4A2, COL6A1, COL6A2, COLEC12, COX15, CPAMD8, CPNE3, CPS1, CPVL, CREB3L1, CRIP3, CRLF3, CTLA4, CTSS, CTU2, CUBN, CUTA, CYP11B2, CYP1B1, D2HGDH, DAGLB, DBH, DCLRE1B, DDR1, DIS3L2, DMTF1, DNAAF5, DNMBP, DOT1L, DSG2, DSTYK, DUOX2, DUSP6, DVL2, DXO, DYNC2LI1, E2F1, EBLN1, ELL2, ELN, ENPEP, EPDR1, EPHA3, ETV3L, EVI5, EXD1, EXO1, EXOC3L2, F10, F5, FAM177B, FAM180A, FANCA, FCGR2A, FES, FGA, FGB, FHIP1B, FLACC1, FLG, FNBP4, FUT2, FUT3, FUT6, GABPB2, GATA5, GBA1, GCKR, GCSAML, GGCX, GIP, GIPR, GJB2, GLP2R, GNA12, GORASP1, GPR158, GPR35, GPSM1, GREB1, GRM2, GSDMB, H1-7, HAVCR1, HCN4, HDAC7, HERC1, HFE, HHIPL1, HLA-A, HLA-DOB, HLA-DQB1, HLA-DRA, HLX, HNF1A, HNF4A, HRCT1, HSD17B12, HSPA1L, HTT, IDH2, IDUA, IFIH1, IFNL4, IGHMBP2, IL11, IL13, IL17REL, IL33, IL33R, IL4R, IL6R, IL7R, INS, INTS11, ITGA11, ITIH3, ITIH5, JCAD, KCNH2, KCNJ11, KCNJ13, KCNU1, KDF1, KIAA0408, KIF15, KIF3A, KLF2, KLHL26, KLK3, KLKB1, KRT5, KRT6C, LAMA5, LAMC1, LIPA, LOXL1, LPA, LPL, LRBA, LRP5, LRRC17, LRRC34, LRRK1, LSP1, LTBP4, LY6D, MACF1, MADD, MAP4K5, MAPK6, MAST2, MC1R, MCCD1, MCM8, MGST3, MICA, MICB, MLX, MLXIPL, MMAB, MMP14, MN1, MRPL9, MRPS30, MRPS31, MST1, MST1R, MTAP, MTCH1, MTMR3, MTRF1L, MUC5AC, MUC5B, MYBPC3, MYBPHL, MYOC, MYZAP, NACA, NACA2, NCAN, NCF2, NEK10, NEK4, NEURL1, NEURL4, NFATC4, NGF, NME8, NOC3L, NOD2, NOTCH4, NPC1, NPR1, NTMT2, NUP153, OCA2, OR2J3, OR4X1, OTULINL, PAFAH1B2, PAM, PATJ, PBXIP1, PCGF3, PCM1, PCNX3, PCSK9, PDE9A, PGBD1, PHC3, PIEZO1, PIK3R3, PITPNM2, PITX2, PJA2, PLCD1, PLCE1, PLEKHH2, PLEKHH3, PLEKHM2, PNO1, PNPLA3, PNPT1, POU5F1B, PPARG, PPIC, PPP1R37, PPT2, PRDM16, PRDM6, PRIM1, PROCR, PRRC2A, PRRG4, PRSS56, PTPMT1, PTPN22, PVR, QSER1, RABGAP1L, RAPGEF6, REXO1, RGL3, RNF43, RP1L1, RPL13, RPL3L, RRAS, RREB1, RRP1B, RTEL1, RUNX3, SAG, SAMD10, SBF2, SBNO1, SCN10A, SCN5A, SECISBP2L, SELP, SEMA3G, SERPINA1, SESN1, SH2B1, SH2B3, SHANK3, SIPA1, SIX5, SIX6, SLC10A2, SLC17A1, SLC22A4, SLC24A5, SLC25A37, SLC2A9, SLC30A8, SLC34A1, SLC35G5, SLC39A8, SLC3A1, SLC44A2, SLC44A4, SLC45A2, SLC4A7, SMG6, SNRPC, SOS2, SPDL1, SPEM2, SPINK1, SPINK8, SPIRE2, ST7L, STAB1, STAT4, STKLD1, STN1, SUMO4, SVEP1, SWAP70, SYNE1, SYNE2, SYNPO2L, SYPL2, TGM3, THADA, THAP9, TLR10, TM6SF2, TMBIM1, TMEM106B, TMEM266, TMEM87B, TMPRSS4, TMPRSS6, TNS3, TNXB, TRAF3IP2, TSBP1, TSEN15, TSGA10IP, TSPAN10, TSPAN8, TTC22, TTN, TULP1, TYK2, TYR, UBE2E3, UGGT2, UGT1A3, UGT1A4, UGT1A5, UGT1A6, ULK4, UMOD, UPF3A, UQCC1, USP8, UTP23, UTP4, VARS2, VAV1, VWA7, VWF, WDR36, WFS1, WNT10A, WNT16, WNT9B, XPA, XRCC3, YIF1A, YIPF2, ZBTB35, ZBTB7B, ZC2HC1C, ZC3HC1, ZFHX4, ZFP36L2, ZFP91, ZNF165, ZNF365, ZNF518B, ZNF750, ZNF800, ZNF831, ZPBP2, ZSCAN12, ZZEF1

Column: 41586_2022_4394_MOESM4_ESM.xlsx-ST4_-_UKB_associations-Unnamed_9
Caption: overview of the study design and basic demographics are provided in Extended Data Fig. **1**  Supplementary Tables 1–14 – see Supplementary Information document for full table descriptions
Genes (181): AAGAB, ABCA6, ABCC6, ABCG5, ABCG8, ADAMTS7, ADRB1, AGT, ALOX15, ALPL, ANGPTL4, ANKDD1B, ANPEP, ANXA11, APOB, APOE, ARHGEF12, ARMS2, ATM, ATXN2L, BAG6, BLTP3A, BMP4, BRCA2, BRD8, BTN3A2, BTNL2, BUD13, C1orf167, C21orf91, CALR, CAND2, CASP7, CASP8, CBLC, CCDC181, CDCA2, CERS5, CFH, CHEK2, CHRNA5, CIMAP1A, COL6A1, COX15, CPVL, CYP11B2, CYP1B1, DLEC1, DSTYK, DXO, DYNC2LI1, ELN, ENPEP, EPDR1, F5, FAM186A, FANCE, FES, FGA, FLACC1, FLG, FUT2, GATA5, GCKR, GIP, GORASP1, GPR158, H1-7, HFE, HLA-A, HLA-DQA1, HLA-DQB1, HNF1A, HNF4A, HRCT1, IDH2, IDUA, IL27, IL33R, INS, KCNJ13, KRT5, KRT6C, LAMA5, LAMC1, LDHAL6B, LPA, LPL, LRBA, LRRC17, LRRK2, LSP1, MADD, MC1R, MCCD1, MCM8, MICA, MITF, MMP14, MMRN1, MROH2A, MST1R, MTAP, MYBPHL, MYH6, MYOC, NEK9, NEURL1, NTMT2, OCA2, OR4X2, PAFAH1B2, PALB2, PBXIP1, PCSK9, PERM1, PGBD1, PIEZO1, PJA2, PLCD1, PLCE1, PNO1, PNPLA3, POU5F1B, PPT2, PRRC2A, PTPN22, PVR, RAPSN, RIPOR2, RPL3L, SCN10A, SCN11A, SELP, SERPINA1, SF3B1, SH2B3, SIX6, SLC10A2, SLC22A1, SLC39A8, SLC45A2, SLC4A7, SMG6, SOS2, SPINK8, ST7L, STKLD1, STN1, SUMO4, SVEP1, SWAP70, SYNE2, SYNPO2L, TCF19, TCN1, TGM3, TM6SF2, TMEM106B, TMEM59L, TMPRSS6, TRIM64C, TSPAN10, TTN, TYK2, TYR, UGT1A3, UGT1A4, UGT1A5, UGT1A6, UMOD, UQCC1, VWA7, WNT10A, WNT16, YIPF2, ZC3HC1, ZFHX4, ZNF800, ZNF831, ZSCAN12

Column: 41586_2022_4394_MOESM4_ESM.xlsx-ST5_-_FG_associations-Unnamed_9
Caption: overview of the study design and basic demographics are provided in Extended Data Fig. **1**  Supplementary Tables 1–14 – see Supplementary Information document for full table descriptions
Genes (262): ABCG5, ABCG8, ADAM15, ADAMTS7, AGAP5, AIRE, ALDH1A2, ALPL, ANGPTL7, ANO7, ANXA11, APOA5, APOB, APOE, ARHGEF17, ARHGEF28, ARMS2, ATM, ATP13A2, ATP8B1, BAG3, BAIAP2L2, BCAM, BDNF, BNIPL, BTNL2, C1orf167, C3, C5, CALD1, CAND2, CARMIL2, CASP7, CBFA2T3, CCDC181, CCDC88B, CCHCR1, CCNI2, CCNT2, CD109, CDC25A, CDCA2, CDHR3, CDK5RAP2, CDKN1A, CDT1, CEP128, CERS5, CFB, CFH, CFHR5, CHEK2, CHRNA5, CIMAP1A, CLPTM1L, COL17A1, COL4A3, COL4A4, COMMD8, CPED1, CPVL, CREB3L1, CTLA4, CTU2, DAPK2, DBH, DCAF6, DMPK, DMRT3, DMTF1, DNAH3, DXO, DYNC2LI1, EDNRA, EIF4G3, ELN, ENPEP, EPDR1, ERBB2, ERCC2, EXOC3L2, F5, FANCA, FES, FGA, FHIP1B, FLACC1, FUT2, FUT6, GAR1, GAS2L2, GBA1, GCKR, GCSAML, GDF15, GIPR, GJD3, GOLGA8M, GPC1, GRM2, GSDMB, GSTO2, HBB, HDAC7, HFE, HHIPL1, HLA-DOB, HLA-DQB1, HLA-DRA, HLX, HNF1A, HNF4A, HOXB13, HRCT1, IDUA, IFIH1, IL13, IL33R, IL4R, INS, JAK2, KCNU1, KCTD10, KIFAP3, KLK3, KRT5, LAMA5, LGR5, LMOD1, LOXL1, LPA, LRBA, LRRC17, LRRC34, LRRFIP2, LRRK1, LSP1, LUM, MARK4, MC1R, MEPE, MFGE8, MGST3, MICB, MMAB, MUC22, MUC5AC, MUC5B, MUC6, MYBPC3, MYH11, MYH14, MYH7, MYOC, MYZAP, NCF2, NEURL4, NOTCH4, NPHS1, NRXN1, NTMT2, OBP2B, OCA2, OR4A47, OR4C6, OTOGL, OXER1, PARS2, PBXIP1, PCNX3, PCSK9, PGBD1, PHLDA3, PIEZO1, PITX2, PLCD1, PLCE1, PNO1, PNPLA3, PPM1N, PPP1R37, PRDM7, PRRC2A, PRSS53, PSMB8, PTPN22, R3HDM1, RGL3, RNASEK, RNF43, RPL13, RPL3L, RUNX3, SBNO1, SCN5A, SECISBP2L, SERPINA1, SFR1, SH2B3, SH3PXD2A, SIX5, SLC12A1, SLC22A4, SLC24A5, SLC25A37, SLC3A1, SLC45A2, SMARCC2, SPDL1, SPEM2, SPINK1, STAB2, STKLD1, STN1, SUCO, SYNE1, SYNPO2L, TACC2, TAP2, TERT, TET2, TG, TGM3, THADA, TM6SF2, TMEM102, TMEM81, TNFRSF13B, TNRC18, TNXB, TPM1, TRAF3IP2, TRIM37, TRIOBP, TSBP1, TSGA10IP, TTN, TYK2, TYR, UGT1A3, UGT1A6, UMOD, UQCC1, UTP14C, UTP6, VARS2, VWA7, VWF, WDR12, XPA, YIPF2, ZAP70, ZBTB7B, ZFHX3, ZFP36L2, ZFP57, ZNF155, ZNF227, ZNF229, ZNF417, ZNF800, ZPBP2

Column: 41586_2022_4394_MOESM4_ESM.xlsx-ST9_-_Biomarker_associations-Unnamed_6
Caption: overview of the study design and basic demographics are provided in Extended Data Fig. **1**  Supplementary Tables 1–14 – see Supplementary Information document for full table descriptions
Genes (380): AAGAB, ABCA6, ABCG2, ABCG5, ABCG8, ACP2, ADAM15, ADAM30, ADAMTS7, ADAMTS8, ADCY3, ADCY7, ADH1B, AGAP5, AGT, AKAP6, ALDH16A1, ALDH1A2, ALOX15, ALPL, ANAPC4, ANGPTL4, ANKDD1B, ANKH, ANKRD31, ANPEP, ANXA9, APOA5, APOB, APOBR, APOE, ARAP1, ARHGEF12, ARHGEF26, ARMS2, ASB16, ATM, ATP13A2, ATP8B1, BAG3, BCAM, BDNF, BLTP3A, BMP3, BMP4, BPIFB2, BRD8, BSN, BTN2A1, BTN2A2, BTN3A2, BTNL2, C1orf167, C3, C6orf15, CACNA1D, CALD1, CAND2, CARD9, CARF, CASR, CAV2, CCDC170, CCDC186, CCDC66, CCDC88B, CCHCR1, CCNI2, CD109, CDC25A, CDCA2, CDKN1A, CDKN1B, CELSR2, CERS5, CFB, CFH, CHEK2, CHRNA5, CHRNB1, CIMAP1A, CLDN7, CLPTM1, CLPTM1L, COA8, COBLL1, COG6, COL11A1, COL4A2, COL6A1, COL6A2, COX15, CPNE3, CPS1, CREB3L1, CRIP3, CRLF3, CTLA4, CTSS, CTU2, CUBN, CUTA, CYP11B2, CYP1B1, D2HGDH, DAGLB, DCLRE1B, DDR1, DMTF1, DNMBP, DOT1L, DSTYK, DUOX2, DUSP6, DVL2, DXO, E2F1, EBLN1, ELN, ENPEP, ETV3L, EVI5, EXD1, EXO1, EXOC3L2, FANCA, FCGR2A, FES, FLACC1, FLG, FNBP4, FUT2, FUT3, FUT6, GABPB2, GATA5, GBA1, GCKR, GCSAML, GGCX, GIP, GIPR, GLP2R, GNA12, GPR35, GPSM1, GREB1, GRM2, GSDMB, H1-7, HAVCR1, HCN4, HDAC7, HERC1, HFE, HLA-A, HLA-DOB, HLA-DQB1, HLA-DRA, HLX, HNF1A, HNF4A, HSD17B12, HSPA1L, HTT, IDH2, IDUA, IFIH1, IGHMBP2, IL11, IL13, IL17REL, IL33, IL33R, IL4R, IL6R, IL7R, INS, INTS11, ITGA11, ITIH3, ITIH5, JCAD, KCNH2, KCNJ11, KCNJ13, KCNU1, KDF1, KIAA0408, KIF3A, KLF2, LAMA5, LAMC1, LIPA, LOXL1, LPA, LPL, LRBA, LRP5, LRRC34, LSP1, LTBP4, LY6D, MACF1, MADD, MAP4K5, MAPK6, MAST2, MC1R, MCCD1, MICA, MICB, MLX, MLXIPL, MMAB, MMP14, MRPL9, MRPS30, MRPS31, MST1, MST1R, MTAP, MTMR3, MYBPHL, MYOC, NACA, NCAN, NCF2, NEK10, NEK4, NEURL1, NEURL4, NFATC4, NGF, NOC3L, NOTCH4, NPC1, NPR1, OR2J3, OR4X1, OTULINL, PAFAH1B2, PAM, PATJ, PBXIP1, PCGF3, PCM1, PCNX3, PCSK9, PGBD1, PHC3, PIEZO1, PIK3R3, PITPNM2, PJA2, PLCD1, PLCE1, PLEKHM2, PNO1, PNPLA3, PPARG, PPIC, PPP1R37, PPT2, PRDM16, PRDM6, PRIM1, PROCR, PRRC2A, PRSS56, PTPMT1, PTPN22, PVR, QSER1, RAPGEF6, REXO1, RGL3, RNF43, RP1L1, RPL13, RPL3L, RRAS, RREB1, RRP1B, RTEL1, RUNX3, SAG, SAMD10, SBF2, SBNO1, SCN10A, SECISBP2L, SELP, SEMA3G, SERPINA1, SESN1, SH2B1, SH2B3, SHANK3, SIPA1, SIX5, SIX6, SLC10A2, SLC17A1, SLC22A4, SLC25A37, SLC2A9, SLC30A8, SLC34A1, SLC35G5, SLC39A8, SLC3A1, SLC44A2, SLC44A4, SLC4A7, SMG6, SNRPC, SOS2, SPDL1, SPEM2, SPINK8, ST7L, STAB1, STKLD1, STN1, SVEP1, SWAP70, SYNPO2L, SYPL2, THADA, THAP9, TLR10, TM6SF2, TMBIM1, TMEM106B, TMEM87B, TMPRSS6, TNXB, TRAF3IP2, TSBP1, TSEN15, TSGA10IP, TSPAN10, TTN, TULP1, TYK2, TYR, UBE2E3, UGT1A3, UGT1A4, UGT1A5, UGT1A6, ULK4, UMOD, UPF3A, UQCC1, USP8, VARS2, VAV1, VWA7, WFS1, WNT10A, WNT16, WNT9B, XRCC3, YIF1A, YIPF2, ZBTB35, ZBTB7B, ZC2HC1C, ZC3HC1, ZFP36L2, ZFP91, ZNF365, ZNF518B, ZNF800, ZNF831, ZPBP2, ZSCAN12, ZZEF1

Column: 41586_2022_4394_MOESM4_ESM.xlsx-ST10_-_Drug_targets-ST10_List_of_drugs_targeting_genes_with_a_significant_coding_association
Caption: overview of the study design and basic demographics are provided in Extended Data Fig. **1**  Supplementary Tables 1–14 – see Supplementary Information document for full table descriptions
Genes (66): ABCG2, ALPL, ANPEP, APOB, APOE, ATM, BDNF, C3, CACNA1D, CASP7, CASR, CFH, CHEK2, CPS1, CTLA4, CTSS, CYP11B2, CYP1B1, DBH, DOT1L, E2F1, ENPEP, EPHA3, F10, F5, FCGR2A, FUT3, GBA1, GGCX, GIPR, GLP2R, GRM2, HNF1A, IL11, IL13, IL33, IL4R, IL7R, INS, KCNH2, KLK3, KLKB1, LIPA, LPA, LPL, MC1R, MMP14, MST1R, MYBPC3, NGF, NOD2, NOTCH4, NPR1, PCSK9, PDE9A, PPARG, RNF43, SCN10A, SCN5A, SELP, SERPINA1, SLC10A2, SLC44A4, TYK2, TYR, VWF
